Source: Rummagene, which extracts columns of genes from supplementary tables. Genes are given as human symbols even where the study used another organism, and not in the table's order.

Genes (7): CCL4, CD69, IFNG, IL2, IL3, NFATC1, XCL1
Column: 41698_2024_Article_669.nxml-Table_2-Gene

Paper: PMC11333705
